Paper: PMC8631917
Gene lists read by software from the paper's tables and supplementary files (Rummagene). Names were converted to human gene symbols, whatever the organism studied; row order is not kept.

Column: fcvm-08-712398.nxml--Unnamed_2
Caption: obtained from RCSB (Supplementary Table 5). The details of molecular docking are shown in **Table 2**  Details of molecular dockingNOS3ACESIRT1IL-6VCAM-1KCNH2
Genes (5): ACE IL6 KCNH2 NOS3 SIRT1
